Gene lists read by software from the paper's tables and supplementary files (Rummagene). Names were converted to human gene symbols, whatever the organism studied; row order is not kept.

Genes (43): ANGEL2, B3GALNT1, CFLAR, CKLF, COMT, CXCL12, DNAJC15, DYNLT3, EIF1AY, EPSTI1, EXO5, GGCT, GRTP1, HLA-B, IRAK1, KDELR3, KDM5D, LEMD3, MAP1LC3A, MGMT, MNS1, NAPRT, NLGN4Y, NME4, OXCT1, PHF11, PLIN2, PRKAR1A, PTGR1, PUS7L, RPL39L, RPS4Y1, SLC39A8, SPIN3, TFCP2, TMBIM4, TRIM4, TSPYL5, ZKSCAN7, ZNF22, ZNF248, ZNF280D, ZNF626
Column: 1471-213X-10-98.nxml--Symbol
Caption: In order to determine whether any of the **1**  List of 48 genes commonly upregulated in human iPS cells and human iPS-beating clusters (BCs) as compared to, respectively, human ES cells and human ES-BCsADFPANGEL2B3GALNT1C1orf176CFLARCKLFCOMTCYorf15ACYorf15BDNAJC15EIF1AYEPSTI1HLA-BIRAK1JARID1DLEMD3MAP1LC3AMEIS3P1MGC3207MGMTMNS1NAPRT1NLGN4YNME4OXCT1PTGR1PUS7LRPS4Y1SLC39A8SPIN3TFCP2TMBIM4TRIM4TSPYL5ZNF167ZNF22ZNF248ZNF626CXCL12DYNLT3GGCTGRTP1PHF11PRKAR1ARPL39LZNF280DKDELR3

Genes (196): ACKR3, ADAM19, AFAP1L2, AGTR1, AHNAK, ANGEL2, ANGPTL2, ANO1, ANXA1, ANXA2, ANXA5, ANXA8L1, ARID5B, ATP7B, AZIN1, B3GALNT1, CALD1, CAT, CAV1, CCDC184, CCDC3, CCL2, CCN2, CD36, CD44, CD47, CDH11, CEMIP2, CFLAR, CKLF, COBLL1, COL12A1, COL1A1, COL1A2, COL3A1, COL4A1, COL5A1, COL5A2, COL6A3, COL8A2, COLEC12, COMT, CPED1, CPQ, CRISPLD2, CTSH, CXCL12, CYB5R2, DCN, DNAJC15, DRAM1, DSC3, DSE, DUSP10, DYNLT3, EDN3, EFEMP1, EFNB2, EGFL6, EGFLAM, EIF1AY, EML4, ENC1, EPAS1, EPSTI1, ETS1, EVA1A, EXO5, FRZB, GABRP, GCNT1, GFPT2, GGCT, GJA1, GLIPR1, GPC6, GRTP1, HLA-B, HLX, HOXA5, HOXB5, HOXB7, HOXB8, HOXC6, HOXC8, IFIT1, IGFBP7, IL18R1, IRAK1, ITPR1, KCNMA1, KDELR3, KDM5D, KITLG, LAMB1, LEMD3, LGALS8, LIMA1, LPAR1, LRATD2, LRRC1, LSP1, LUM, MAMDC2, MAP1LC3A, MARCKS, MBP, MED30, MGMT, MMADHC, MME, MNS1, MYADM, MYC, MYH9, MYOF, NAP1L5, NAPRT, NCOA7, NLGN4Y, NME4, NOX4, NPY, NR2F2, OLR1, OSBPL10, OXCT1, PAPPA, PARM1, PCDH7, PCSK5, PDK4, PHF11, PHLDB2, PIEZO2, PITX1, PITX2, PLAGL1, PLIN2, PLSCR4, POSTN, PPHLN1, PRKAR1A, PRKCH, PRRC2C, PTGER4, PTGR1, PUS7L, QPCT, RAB32, RAD21, RELN, RND3, RPL39L, RPS4Y1, S100A10, S100A6, SERPINB9, SERPINE2, SGK1, SH3BP4, SLC35F2, SLC39A8, SLC40A1, SLC7A7, SNAI2, SPARC, SPDL1, SPIN3, SPON1, STXBP6, SVEP1, SYNCRIP, TAC3, TACSTD2, TDO2, TEK, TFCP2, TFF3, TGFBI, TMBIM4, TMEM168, TMEM200A, TRAF5, TRIM4, TSPYL5, TUSC1, TXNRD2, UST, XYLT1, ZFY, ZKSCAN7, ZNF22, ZNF248, ZNF280D, ZNF626
Column: 1471-213X-10-98-S4.XLSX-Tbl_S9_UP_in_iPS-BC_vs_ES-BC-Unnamed_2
Caption: Functional analyses presented above and those reported by others [20-2**4**]  Additional file 4List of genes differentially expressed between iPS cell- and ES cell-derived beating clusters (BCs). This Excel file contains Tables S9 and S10 with the list of genes that are, respectively, upregulated and downregulated in iPS-BCs compared to ES-BCs  Click here for file

Genes (68): ACSS2, ADA2, ADGRV1, AIFM1, AP1S2, APOOL, ARK2C, ARSD, ATP6V0E2, BCHE, BEX3, C17orf75, CD99L2, CDH10, COX17, CPNE8, CTPS2, CYP46A1, DYRK2, FEZ1, FGD1, FGF13, FGF9, GNL3L, GOLIM4, GPX1, H2AJ, HOMER2, HSPA1A, IL13RA1, IRX2, IRX3, ITGB1BP1, KIF5C, LDOC1, MARCHF6, MEF2C, MID1IP1, NAV2, NKX3-2, OLFM1, OSBPL8, PCDH20, PFKFB4, PROX1, PTPRD, RAB9B, RGPD1, SAT1, SF1, SLC25A14, SLC9A6, SLITRK4, TCEAL8, TECRL, THBS4, THNSL2, TMEM107, TMEM42, TPK1, TSC22D3, TSR2, TYW3, USP9X, WDR41, ZIC3, ZNF562, ZNF594
Column: 1471-213X-10-98-S4.XLSX-Tbl_S10_DOWN_in_iPS-BC_vs_ESBC-Unnamed_2

Genes (98): ABCA1, ACOT4, ANGEL2, ANKLE1, ASTE1, B3GALNT1, C5, CDC50B, CFLAR, CKLF, CNMD, COMT, CRYBB2, CSNK2A1, CTHRC1, CXCL12, CYTL1, DNAJA4, DNAJC15, DOCK2, DRC11, DRD4, DYNLT3, ECHDC3, EIF1AY, ELMO1, EPHX3, EPSTI1, EXO5, FAAH, FAM162B, FCGBP, GAP43, GGCT, GLTP, GPRASP3, GPX7, GRM4, GRTP1, HENMT1, HLA-B, HSPB1, HTATIP2, ID3, IRAK1, IRAK1BP1, KCTD14, KDELR3, KDM5D, KHDC1, LEMD3, LIAT1, MAOA, MAP1LC3A, MGMT, MLKL, MNS1, MYL4, NANOG, NAPRT, NGRN, NLGN4Y, NME4, NSG1, OXCT1, OXCT2, PHF11, PLIN2, POLE4, PRKAR1A, PROS1, PSMD5, PTGR1, PUS7L, PYCARD, RAB25, RPL39L, RPS4Y1, SLC22A23, SLC39A8, SLCO2A1, SMC6, SPIN3, SRY, SYT4, TFCP2, TMBIM4, TNFRSF8, TRIM4, TSPYL5, ZFP82, ZKSCAN7, ZNF22, ZNF248, ZNF280D, ZNF404, ZNF626, ZNF680
Column: 1471-213X-10-98-S3.XLSX-Table_S7_UP_in_iPS_vs_ES-Unnamed_2
Caption: through GEO Series accession number GSE17579 http://www.ncbi.nlm.nih.gov/geo/query/acc.cgi?token=tzqzjeawkmamedu&acc=GSE 17579. Among expressed transcripts, 4254 probe sets (25.**3**)  Additional file 3List of genes differentially expressed between undifferentiated iPS and ES cells. This Excel file contains Tables S7 and S8 with the list of genes that are, respectively, upregulated and downregulated in undifferentiated iPS cells compared to ES cells  Click here for file

Genes (61): ACSL4, AIFM1, ALPG, ALX1, ANOS1, ASS1, ATP11C, BDNF, BST2, CASK, CD99L2, CPNE8, CRYZ, CYP26A1, FGF13, FHL1, GARIN1B, GOLIM4, GPC4, HNRNPL, HPRT1, HS6ST2, IRX2, LDOC1, LITAF, MID1IP1, MXRA5, NFU1, NLGN4X, NPTX2, OCIAD2, OLIG2, OTX2, PCK2, PIR, PJA1, PLS3, PRDX4, PRODH, PSG4, PSG7, RGPD1, RPRM, RPS4X, SLC16A2, SLITRK4, SOHLH2, SPIN4, STC2, TMEM132D, TSC22D3, TSEN15, USP36, USP9X, VAV3, WDR41, WNK3, ZDHHC9, ZFP42, ZNF280C, ZNF562
Column: 1471-213X-10-98-S3.XLSX-Table_S8_DOWN_in_iPS_vs_ES-Unnamed_2

Genes (1045): A2M, ABCA1, ABCA8, ABLIM1, ACKR3, ACOX2, ACSS2, ACTA1, ACTA2, ACTC1, ACTG2, ACTN2, ACYP2, ADAM19, ADAMTS1, ADAMTS6, ADAMTS9, ADAMTSL2, ADARB1, ADGRA2, ADGRG1, ADGRG6, ADPRHL1, ADRB2, AEBP1, AFAP1, AFAP1L2, AFF3, AFF4, AGT, AGTR1, AHNAK, AKAP13, ALDH1A1, ALDH1A2, ALDH5A1, ALOX5AP, ALPK2, AMHR2, AMOT, AMY2A, ANGPT1, ANGPT2, ANGPTL2, ANKRD10, ANO1, ANO6, ANTXR1, ANTXR2, ANXA1, ANXA2, ANXA8L1, APLNR, APLP1, APOBEC2, APOLD1, APPBP2, AQP10, ARHGAP28, ARHGDIB, ARHGEF17, ARHGEF3, ARID5B, ARL17A, ARL2BP, ARL6IP5, ARMCX3, ARMCX6, ARRDC4, ART3, ASAP1, ASXL1, ATF3, ATOSA, ATP11B, ATP1B1, ATP2A2, ATP2B4, ATP6V1G2, ATP7A, ATP7B, ATP9A, ATXN1, AXL, B2M, BACH2, BAG3, BAMBI, BBOF1, BCL6, BDKRB1, BGN, BHLHE40, BIVM, BMI1, BMP1, BMP2, BMP4, BMP5, BMPR2, BNC1, BNIP3, BNIP3L, BORCS7, BPNT2, BTG1, BTG2, C1QTNF1, C1QTNF6, C1orf21, C1orf53, C5orf24, C7, CACNA1C, CACNB2, CADM1, CADPS, CALB2, CALD1, CAMK2A, CAMK2B, CAP2, CAPN3, CASZ1, CAV2, CAVIN1, CBLN2, CBX4, CCDC141, CCDC183, CCDC184, CCDC3, CCDC50, CCDC92, CCDC9B, CCL2, CCN1, CCN2, CCN4, CCND2, CCND3, CCNG2, CCPG1, CCSER2, CD14, CD248, CD36, CD44, CD47, CD59, CD99L2, CDC42EP5, CDH11, CDH2, CDK19, CDK20, CDK6, CDKN1A, CDX2, CEBPD, CELF2, CEMIP, CEP112, CEP19, CERS6, CHD9, CHN2, CHSY3, CIRBP, CKAP4, CKM, CKMT2, CLCNKA, CLEC16A, CLIC5, CLIP1, CLIP3, CLK1, CLSTN2, CMTM3, CMYA5, CNKSR3, CNTFR, COA8, COBLL1, COL12A1, COL13A1, COL15A1, COL16A1, COL1A1, COL1A2, COL22A1, COL2A1, COL3A1, COL4A1, COL4A5, COL4A6, COL5A1, COL5A2, COL6A3, COLEC12, COLGALT2, COLQ, COMMD3, CORIN, CORO6, CPE, CPEB2, CPED1, CPS1, CRABP2, CREB3L2, CREB5, CREBRF, CREG1, CRELD1, CRHBP, CRIP1, CRIP2, CRISPLD2, CSAD, CSDC2, CSRNP1, CTSB, CTSH, CTSL, CUEDC1, CUX1, CXCL12, CXCL14, CXCL8, CYBRD1, CYFIP2, CYGB, CYP26B1, DAAM1, DAAM2, DAB2, DACH1, DACT1, DACT3, DAZAP2, DCAF5, DCAF6, DCLK2, DCN, DCTN3, DDR2, DDX51, DENND1B, DENND5B, DENND6B, DEPP1, DGKI, DHRS9, DIP2B, DISP1, DKK1, DKK3, DLC1, DLK1, DNAAF9, DNAJB2, DNAJB9, DOK4, DPF3, DPY19L4, DSC3, DSP, DSTN, DUSP1, DUSP10, DUSP28, DUSP3, DUSP5, DVL3, DYNLT3, DYRK4, EDN1, EDN3, EDNRA, EEF1A2, EFEMP2, EFNA1, EFNB2, EFNB3, EGFL6, EGFLAM, EGR1, EGR2, EGR3, EID2B, ELAVL1, ELF1, ELF4, EMILIN2, EMP3, ENC1, ENDOD1, ENO3, ENTREP1, EPAS1, EPB41L3, EPB41L5, EPHA4, EPM2AIP1, EPS8, ERP27, ESRRG, EVA1A, EXT1, F2R, FAM13B, FAM168A, FAM89A, FAXDC2, FBN2, FBXL2, FBXO11, FBXO32, FGF18, FGF9, FHL1, FHL2, FHOD3, FILIP1, FILIP1L, FITM1, FJX1, FKBP14, FLNC, FLRT2, FLRT3, FNDC3A, FNDC5, FNIP1, FNIP2, FOS, FOXC1, FOXF1, FOXJ2, FREM1, FREM2, FRMD3, FRMD4A, FRMD6, FRZB, FSD2, FSTL1, FXYD6, FYTTD1, FZD1, GABRP, GADD45A, GADD45B, GALC, GAMT, GARNL3, GAS1, GAS6, GAS7, GASK1B, GATA4, GATA5, GBE1, GBP2, GCOM1, GEM, GFOD1, GHR, GJA3, GLIPR1, GLIPR2, GLS, GNG11, GNPDA2, GNS, GOLGA3, GOLGA8B, GPBAR1, GPC3, GPC6, GPER1, GPNMB, GPR183, GPR37, GPRC5C, GREM1, GRIPAP1, GRK4, GRK5, GSDME, GSN, GSTM1, GSTM2, GUCY1A1, GYG1, GYPC, H2BC12, HACD1, HAND1, HAND2, HAPLN1, HBEGF, HECW2, HERPUD1, HES4, HEY1, HEYL, HLX, HOPX, HOXA5, HOXB2, HOXB4, HOXB5, HOXB7, HOXB8, HOXC4, HOXC6, HOXC8, HRC, HS6ST2, HSPA12A, HSPA5, HSPB1, HSPB3, HSPB8, ID2, IDS, IFI16, IFIT1, IFITM2, IFNAR1, IGDCC4, IGF2, IGFBP3, IGFBP5, IGFBP7, IGSF3, IL10RB, IL11RA, IL13RA1, IL17D, IL18R1, IL1RAPL1, IL6ST, INKA1, INSIG2, IRF1, IRF2BP2, IRX3, IRX5, ISL1, ISM1, ISOC1, ITFG1, ITGA1, ITGA8, ITGAV, ITGB1BP1, ITPR1, ITPRID2, JPH2, JUNB, KANK1, KANK4, KATNAL1, KCNA5, KCNH6, KCNIP4, KCNJ8, KCNMA1, KCTD10, KCTD12, KCTD20, KDELR2, KDELR3, KIDINS220, KIF26B, KIFAP3, KLF2, KLF6, KLHDC8B, KLHL22, KLHL24, KLHL41, KRT8, LAMA4, LAMA5, LAMB1, LAMC1, LAMP2, LBH, LCOR, LDB3, LEF1, LEPR, LEPROT, LGALS3, LGI1, LHFPL6, LIFR, LIMCH1, LIMS2, LIX1, LIX1L, LMNA, LMO2, LOX, LOXL1, LPAR1, LPIN1, LPP, LRATD2, LRCH2, LRP1B, LRP2, LRRC1, LRRC17, LRRC32, LRRC49, LRRC4C, LRRFIP1, LRRN2, LRRN3, LRRN4, LUM, LURAP1L, LY6H, LYL1, MACROH2A1, MAFF, MAGED1, MAGED2, MAP1A, MAP3K1, MAP3K20, MARF1, MASP1, MATCAP2, MATN2, MB, MBNL1, MBNL2, MBTPS2, MECOM, MEF2C, MEF2D, MEIS1, MEIS2, MERTK, MFAP4, MGAT3, MGP, MGST3, MID1, MIDEAS, MITF, MLLT11, MME, MMP23B, MN1, MOAP1, MPC1, MPPED2, MSRB3, MSX1, MSX2, MTSS1, MTURN, MVB12B, MXD4, MXRA5, MXRA7, MYADM, MYBPC3, MYBPHL, MYH11, MYH6, MYL3, MYL4, MYL7, MYLK3, MYO18A, MYOF, MYOM1, MYOZ2, MYRF, N4BP2L2, NAB1, NAV1, NBPF10, NBPF11, NBPF20, NBPF3, NCALD, NCAM1, NCOA1, NCOA6, NCOA7, NDFIP2, NDN, NDNF, NDRG1, NEBL, NEDD9, NEK7, NELL1, NETO2, NEXN, NFE2L2, NFIA, NFIB, NFIC, NFKB1, NFKBIZ, NHERF1, NICOL1, NID2, NIN, NKX2-5, NKX3-2, NME5, NNT, NOD1, NOX4, NPHP3, NPNT, NPPA, NPPB, NPTN, NPY, NR2F1, NR2F2, NR4A2, NRBP2, NREP, NRP1, NRTN, NTRK2, NUAK1, NXPH2, OAF, OLFML1, OLFML2A, OLR1, OPTN, OSBPL5, OSBPL9, OSR1, OXR1, P4HA2, PAFAH1B1, PAG1, PALLD, PALM, PALM2AKAP2, PAM, PAPPA, PARM1, PARVA, PBX3, PCDH7, PCOLCE, PDCD4, PDE4D, PDGFC, PDGFD, PDGFRA, PDGFRB, PDK4, PDLIM3, PDLIM5, PDLIM7, PDZRN4, PEA15, PELO, PENK, PER2, PEX11B, PFKFB3, PFKP, PGAM2, PGM5, PHACTR3, PHF20L1, PHLDB2, PIGH, PIK3IP1, PITX1, PITX2, PJA2, PKIA, PKP2, PLAGL1, PLAT, PLCE1, PLCL1, PLCXD3, PLD3, PLEKHA6, PLEKHA7, PLN, PLOD2, PLSCR4, PLXNA2, PMEPA1, PMP22, PNKD, PON2, POPDC1, POPDC2, POPDC3, POSTN, PPARGC1A, PPFIA4, PPIC, PPP1R13B, PPP1R15A, PPP1R3C, PPP2R3A, PPP3CC, PRDM16, PRICKLE1, PRICKLE2, PRKAG2, PRKAR1A, PRKCA, PRKCH, PRKD1, PRNP, PROS1, PRPH, PRRC1, PRRX1, PRSS23, PRSS35, PSD3, PSTPIP2, PTGER4, PTGFRN, PTGR3, PTGS2, PTH1R, PTP4A1, PTPRD, PTPRE, PTPRM, PURA, PURB, PWWP3B, PYROXD2, RAB11FIP5, RAB22A, RAB31, RAB32, RAB40B, RAB7B, RAI1, RALGDS, RANBP6, RARA, RARB, RASD1, RASGRP3, RASSF5, RBFOX2, RBM20, RBM24, RBP1, RCAN1, RCAN2, RCOR3, RDH10, RECK, REEP1, RELN, RERG, RETREG1, RFTN1, RGCC, RGL1, RGS1, RGS2, RGS4, RGS5, RHOBTB3, RHOC, RILPL1, RIN2, RIOK3, RIPOR1, RNASE4, RND3, RNF103, RNF14, RNF150, RNF19A, RNF217, ROBO2, RPS23, RPS6KA2, RPS6KA5, RRAGB, RRAS, RSPO2, RSPO3, RTL8C, RUNX1T1, RXRG, RYR2, S100A10, S1PR1, S1PR3, SARAF, SARM1, SBDS, SC5D, SCARB2, SCD5, SCHIP1, SCMH1, SCML1, SCRG1, SEC31A, SELENOM, SELENOP, SEMA3C, SEMA5A, SERINC1, SERPINB2, SERPINE1, SERTAD1, SERTAD2, SERTAD4, SETBP1, SH3BP4, SH3GL3, SH3PXD2A, SH3RF2, SHANK3, SHD, SHROOM4, SIDT2, SIPA1L2, SIRPA, SLC16A3, SLC1A3, SLC20A2, SLC25A4, SLC30A3, SLC40A1, SLC46A3, SLC47A1, SLC4A4, SLC6A16, SLC7A7, SLC8A1, SLF2, SLIT2, SLIT3, SLK, SLN, SMAD3, SMAD6, SMAD7, SMARCA1, SMARCD3, SMOC2, SMPDL3A, SMPX, SMTNL2, SMYD1, SMYD2, SNAI2, SNAP25, SNAP91, SNCAIP, SNTA1, SORBS2, SOX9, SPARC, SPHKAP, SPIRE1, SPOCK1, SPON1, SPRY2, SPTBN1, SRL, SRPX2, SSBP2, SSH2, SST, ST3GAL1, ST3GAL5, ST6GALNAC3, ST8SIA2, STING1, STK40, STMN2, STX11, SULF1, SULF2, SUN2, SUSD1, SUSD6, SVEP1, SVIL, SYDE1, SYNPO2L, SYTL4, TACC1, TACSTD2, TAGLN, TANC1, TBC1D9, TBX18, TBX2, TBX3, TCEA3, TCF21, TDO2, TECRL, TEK, TENT5A, TENT5C, TEX2, TFPI, TFPI2, TGFB1I1, TGFB2, TGFB3, TGFBI, TGFBR2, TGFBR3, THBS1, THBS3, THRA, TIMP1, TIMP2, TIMP3, TIPARP, TM4SF1, TMED5, TMEM163, TMEM17, TMEM178A, TMEM185A, TMEM245, TMEM263, TMEM47, TMEM50B, TMEM71, TMEM88, TMEM98, TMOD1, TMX3, TMX4, TNC, TNFAIP1, TNFAIP3, TNFRSF19, TNFSF4, TNNC1, TNNT2, TP53INP1, TP53INP2, TPD52L1, TPM1, TPST1, TRAK2, TRH, TRIB1, TRIM44, TRIM55, TRIM8, TSC22D1, TSC22D2, TSHZ1, TSHZ2, TSPAN13, TSPAN18, TSPAN3, TSPAN32, TSPAN5, TSPAN7, TSPAN9, TTC3, TTN, TWIST1, TXNIP, TYRP1, UBA7, UBE2H, UBE2J1, UBQLNL, UFM1, UNC45B, VASH1, VASN, VCAM1, VEGFB, VEGFC, VGLL4, VIM, VTN, WDR13, WDR33, WDR37, WIPF1, WLS, WNT2, WNT2B, WNT5A, WSB1, WT1, XPNPEP3, XPO4, XRN1, YAF2, YIPF5, YPEL2, YPEL5, ZBTB20, ZBTB4, ZCCHC24, ZEB2, ZFHX3, ZFHX4, ZFP36, ZFP36L1, ZFPM2, ZFYVE16, ZMAT3, ZMIZ1, ZMYND11, ZNF25, ZNF385B, ZNF395, ZNF436, ZNF467, ZNF503, ZNF521, ZNF549, ZNF83
Column: 1471-213X-10-98-S8.XLSX-Table_S16_UP_in_iPS-BC_vs_iPS-Unnamed_2
Caption: 1 and the lists of differentially expressed genes can be found in Additional file **8**  Additional file 8List of differentially expressed genes in iPS-BC versus iPS cell comparison and ES-BC versus ES cell comparison. This file is an Excel file containing Table S16 (list of 1235 genes upregulated in iPS-BC compared to iPS cells), Table S17 (list of 1014 genes downregulated in iPS-BC compared to iPS cells), Table S18 (list of 875 genes upregulated in ES-BC compared to ES cells), and Table S19 (list of 1103 genes downregulated in ES-BC compared to ES cells)  Click here for file

Genes (875): AASS, AATF, ABHD17C, ACOT4, ACOT7, ACTN3, ADA2, ADGRG2, ADGRV1, ADISSP, ADM, ADSL, ADSS2, AGPS, AGTRAP, AIF1L, AKIRIN1, ALDH1A3, ALDH7A1, ALG6, ALKBH8, ALPL, AMMECR1, ANAPC1, ANKRD16, ANKRD24, ANKRD35, ANO10, APRT, AQR, ARG2, ARHGAP19, ARHGEF19, ARHGEF39, ARHGEF6, ARID3B, ARL2, ASF1B, ATIC, ATL3, ATRIP, AUNIP, AURKA, AURKB, B3GAT1, BACC1, BAIAP2L2, BCAS4, BCCIP, BCL2L12, BEND3, BIRC5, BLM, BOLA2, BOP1, BORA, BRI3BP, BSG, BUB1, BUB1B, BUB3, C12orf56, C18orf54, C1GALT1, C1QBP, C1orf94, CA11, CA14, CABYR, CAD, CAMK2N2, CAMKMT, CAMKV, CARD11, CARHSP1, CASP3, CBS, CBX2, CCDC77, CCDC81, CCDC86, CCKBR, CCM2L, CCNA2, CCNB2, CCNE1, CCNF, CCT3, CD24, CD320, CDA, CDC123, CDC20, CDC25A, CDC45, CDC50B, CDC7, CDCA2, CDCA3, CDCA5, CDCA7, CDCA8, CDKN3, CDT1, CEBPZ, CELSR3, CENPA, CENPM, CENPN, CENPV, CENPW, CEP15, CEP70, CFAP298, CFAP95, CHAF1A, CHCHD4, CHEK1, CHEK2, CHGA, CHST4, CHST6, CHST7, CHTF18, CIP2A, CKB, CKMT1A, CKMT1B, CKS1B, CKS2, CLDN10, CLDN23, CLDN6, CLDN7, CMBL, CNFN, CNIH2, CNMD, CNTN1, CNTNAP2, COA7, COBL, COCH, COL9A2, COQ2, COQ3, CORO1B, CORO2A, CPM, CPSF2, CPSF3, CPT1C, CRABP1, CRMP1, CSE1L, CST1, CTH, CTPS1, CTSC, CUZD1, CXADR, CXCL6, CYB5R2, CYP26A1, CYP2S1, DAGLB, DARS2, DAXX, DBNDD1, DCLK1, DCPS, DCTPP1, DCUN1D5, DDIAS, DDIT4L, DDX25, DDX27, DDX39A, DEPDC1B, DFFA, DHCR24, DHX33, DHX37, DIAPH2, DKC1, DLGAP5, DMKN, DNA2, DNAAF10, DNAJA4, DNAJB6, DNMT3B, DOCK2, DPH2, DPH6, DPP3, DPPA4, DRAXIN, DRD4, DSCC1, DTL, DTX2, DUSP23, DUT, EARS2, EBPL, ECHDC2, ECHDC3, ECT2, EDNRB, EEF1E1, EIF3B, EIF4E3, EIF4EBP2, EIF5A, ELAVL2, ELMO1, ELOVL6, ELP4, ELP6, EMG1, ENO2, ENSA, ENTR1, EOMES, EPHA1, EPHB4, EPHX3, ERAL1, ERBB2, ERCC6L, ESPL1, ESRP1, ETV4, EXO1, EXOSC3, EXOSC5, EXOSC7, F11R, FAAH, FABP5, FAM124B, FAM162B, FAM184A, FAM234B, FANCD2, FAR2, FASTKD4, FBL, FBXO28, FCGBP, FCHO1, FEN1, FEZ1, FGF17, FGF2, FGFR4, FHDC1, FHOD1, FIRRM, FKBP4, FLAD1, FLVCR1, FOXA3, FOXM1, FOXO1, FRAT2, FSD1, FXYD5, FZD5, G6PC3, GABRB3, GAL, GAL3ST3, GAP43, GARIN5A, GART, GATAD2A, GCDH, GCSH, GDF3, GGCT, GINS2, GLDC, GLIPR1L1, GMDS, GNA14, GNG4, GPATCH4, GPC2, GPC4, GPM6B, GPR160, GPR19, GPRC5B, GPRIN1, GPRIN2, GPX1, GRAMD1A, GRB7, GRIK5, GRM4, GRPR, GRTP1, GRWD1, GSTO2, GTF2E1, GTF2H4, GTPBP3, GUCA1A, HACL1, HAPLN3, HAS3, HAUS4, HAUS7, HEATR1, HELLS, HENMT1, HERC5, HJURP, HLA-DOA, HMBS, HMGA1, HMGB2, HMGB3, HMGN5, HMMR, HNRNPAB, HROB, HSD11B2, HSD17B4, HSP90AB1, HSPA2, HSPA8, HSPE1, HTATIP2, HTR3A, HYLS1, ICAM3, ICMT, IDO1, IFITM1, IGFBP2, IGSF21, IGSF5, IL17RB, IMP3, IMPA2, INA, INAVA, INCENP, INTS13, IPO11, IPO4, IQGAP2, IRF3, ITGA6, ITLN2, ITM2A, ITPK1, ITPR3, JADE1, JADE2, JARID2, KCND2, KCNG3, KCNK12, KCNQ2, KCNS1, KCNS3, KCTD14, KDF1, KHSRP, KIF15, KIF1A, KIF20A, KIF20B, KIF2C, KIF4A, KIF5C, KIFC1, KIT, KLHDC4, KLKB1, KNOP1, KPNA2, KRTCAP3, KYAT1, L1TD1, L2HGDH, LAD1, LAMTOR4, LARP1B, LARS1, LAS1L, LDB2, LFNG, LHFPL4, LHX1, LIG1, LIG3, LIN28A, LIN28B, LINGO1, LMNB1, LMNB2, LPAR4, LPCAT1, LRAT, LRFN4, LRIG1, LRP8, LRR1, LRRN1, LSM12, LSM2, LSM4, LSM7, LYAR, LYPLA2, MAD2L2, MAP1S, MAP4K1, MAP4K2, MAP7, MAPK1, MAPK13, MARVELD3, MASTL, MATK, MBD2, MCM10, MCM2, MCM3, MCM4, MCM5, MCM6, MCM7, MCUB, MEGF10, METTL13, MFHAS1, MGST1, MICB, MID1IP1, MIS18A, MIS18BP1, MIX23, MMP25, MND1, MOCOS, MOCS1, MRE11, MRM3, MRPL11, MRPL12, MRPL2, MRPL23, MRPL42, MRPS30, MRPS9, MT1X, MTA3, MTARC1, MTFP1, MTHFD1, MUTYH, MYB, MYO19, MYO5C, MYOZ3, NANOG, NARS2, NASP, NAT10, NCAPD2, NCAPD3, NCAPG, NDC1, NELL2, NFE2L3, NHP2, NIF3L1, NLGN4X, NLN, NMB, NME3, NMI, NMRAL1, NMRK2, NMU, NOC3L, NODAL, NOL11, NOLC1, NOP16, NOP56, NOPCHAP1, NPAS1, NPM3, NPTX2, NQO1, NQO2, NR2F6, NRIP3, NSMCE4A, NSUN5, NSUN7, NT5DC2, NTHL1, NTS, NUCLEOLIN, NUDT1, NUP107, NUP155, NUP205, NUP210, NUP35, NUP37, NUP93, NUSAP1, OCIAD2, OGFOD1, OIP5, OLFM1, ORC1, ORC2, ORC6, OSBPL10, OSBPL1A, OTX2, OVOL2, OXCT2, P4HA1, PA2G4, PAGR1, PAICS, PAK1, PAK1IP1, PAPSS2, PARP1, PARPBP, PASK, PCK2, PCLAF, PCNX2, PCOLCE2, PDCD2L, PDE9A, PDGFA, PDK3, PDZD4, PECR, PFAS, PFN1, PHC1, PHF11, PHF5A, PHGDH, PHLPP1, PIF1, PIM2, PIMREG, PIPOX, PITPNC1, PKMYT1, PLA2G3, PLAAT3, PLCH1, PLCXD1, PLEKHF1, PLK1, PLK4, PLPP2, PLS1, PMAIP1, PNKP, PNPLA6, POC1A, PODXL2, POLA2, POLD1, POLE, POLE2, POLQ, POLR2D, POLR2I, POLR3G, POLR3K, POLRMT, POP7, POR, POU5F1, POU5F1B, PPAN, PPAT, PPM1B, PPM1E, PPM1G, PPP1CA, PPP1R14B, PPP1R1B, PPP1R35, PPP2R2B, PRDM14, PRELID1, PRIM1, PRIM2, PRKX, PRMT1, PRMT3, PRODH, PRPS1, PRPS2, PRRC2A, PSAT1, PSIP1, PSMB8, PSME3, PSRC1, PTPN6, PTPRZ1, PTTG1, PUS1, PYCARD, PYCR2, PYM1, QPCTL, RAB17, RAB25, RAC3, RAD54L, RANBP1, RANGAP1, RAP1GAP2, RARRES2, RASL12, RBM14, RBM47, RBPJ, RCC2, RCOR2, RECQL4, RESF1, RFC3, RFWD3, RGMA, RGS17, RHBDL3, RIDA, RITA1, RMI2, RMND5B, RNASEH2A, RND2, RNF125, RNF135, RNF175, RNFT2, RNLS, RPA3, RPF2, RPL29, RPL34, RPL39L, RPL6, RPP21, RPP40, RPRM, RPS21, RPS24, RPUSD3, RRAS2, RRS1, RTN4IP1, RUSC1, RUVBL1, S100A6, SAAL1, SACK1D, SALL2, SALL4, SAPCD2, SARS2, SBK1, SCAMP5, SCG3, SCG5, SCGB3A2, SCLY, SCNN1A, SELENOV, SELENOW, SEMA4D, SEMA5B, SEMA6A, SEPHS1, SERF1B, SF3A3, SFRP2, SGO1, SH3GL2, SHMT2, SHPK, SIRT1, SIX4, SLC16A9, SLC18B1, SLC1A5, SLC25A29, SLC29A1, SLC33A2, SLC37A1, SLC39A1, SLC39A14, SLC44A1, SLC45A3, SLC4A11, SLC5A6, SLC71A2, SLC7A3, SLC7A5, SLC7A8, SLCO2A1, SLIRP, SMARCD2, SMIM14, SMPDL3B, SNRNP40, SNRPA, SNRPB, SNRPF, SNRPN, SNTB1, SNURF, SORL1, SOX13, SOX17, SOX2, SOX21, SOX3, SPC25, SPHK2, SPINT1, SPOUT1, SPSB2, SRD5A1, SRM, SRY, SS18L2, STC1, STEAP3, STIP1, STOML2, STRBP, STXBP2, SUV39H1, SYNE4, SYT6, TACC3, TAF15, TAF5, TALDO1, TAP1, TARS1, TBC1D16, TCEA1, TCEAL2, TCF3, TCF7L1, TCN2, TEAD4, TEDC2, TENT5B, TERF1, TESMIN, TEX10, TGS1, THOC3, THOC6, THY1, THYN1, TICRR, TIMCC, TIMELESS, TJP3, TK1, TKT, TLCD1, TMEM125, TMEM132B, TMEM145, TMEM160, TMEM177, TMPRSS2, TMX1, TNFRSF8, TNPO3, TOMM40, TOP1MT, TOP2A, TPD52, TPST2, TPX2, TRAP1, TRERF1, TRIM28, TRIM6, TRIM71, TRIML2, TRIP13, TROAP, TSPAN33, TTF2, TTI1, TTK, TTLL12, TTYH1, TUBA4A, TUBB, TUBB2A, TUBB2B, TUBG1, TXLNG, TYRO3, TYSND1, UBE2C, UBR7, UCHL1, UCK2, UCP2, UGT3A2, UGT8, UNG, USP44, USP9X, UTF1, VAMP8, VARS1, VASH2, VENTX, VIPR1, VRK1, VRTN, WDCP, WDHD1, WDR12, WDR4, WDR62, WDR72, XRCC3, YBX2, ZC3HAV1, ZDHHC19, ZDHHC22, ZFP64, ZIC2, ZIC3, ZIK1, ZMYND19, ZNF165, ZNF215, ZNF232, ZNF280D, ZNF281, ZNF296, ZNF398, ZNF544, ZNF581, ZNF589, ZNF770, ZNF775, ZSCAN10, ZWILCH, ZWINT
Column: 1471-213X-10-98-S8.XLSX-Table_S17_DOWN_in_iPS-BC_vs_iPS-Unnamed_2

Paper: PMC2946283 (part 1 of 2)
